Gene lists read by software from the paper's tables and supplementary files (Rummagene). Names were converted to human gene symbols, whatever the organism studied; row order is not kept.

Genes (13): DPYD, CYP3A5, CYP2C19, CYP2B6, G6PD, CYP4F2, VKORC1, UGT1A1, CYP2C9, HLA-B, CFTR, SLCO1B1, CYP2D6
Column: v1.xml-Table_1-Gene

Paper: PMC6707519
